Paper: PMC10231856
Source: Rummagene, which extracts columns of genes from supplementary tables. Genes are given as human symbols even where the study used another organism, and not in the table's order.

Column: 12985_2023_2082_MOESM1_ESM.docx-0-Gene
Caption: Biosystems using SYBR Green PCR Master Mix (Applied Biosystems) and specific primers (Additional file **1**)  Additional file 1: Table S1. List of used primers
Genes (6): HK1, HK2, LDHA, PDHA1, SLC2A1, SLC2A3
